Paper: PMC3770728
Source: Rummagene, which extracts columns of genes from supplementary tables. Genes are given as human symbols even where the study used another organism, and not in the table's order.

Column: v1.xml-Table_4-Gene
Genes (6): CCDC39, DNAAF1, DNAH11, DNAH5, DNAI1, NME8
